Gene lists read by software from the paper's tables and supplementary files (Rummagene). Names were converted to human gene symbols, whatever the organism studied; row order is not kept.

Genes (82): FCHSD2, KRI1, FNBP1, ZNF264, GNB1, MAST4, IGF2BP3, BRAF, UBR1, NUFIP2, PTK7, ANKRD11, GATAD2B, FERRY3, BCKDHB, CANX, FAT1, TBXAS1, OSBPL2, EIF4H, ZNF747, NCEH1, ZSCAN10, MTF2, GRID2, PAXIP1, PPP4R3C, RBM25, TMEM161B, TTC9C, SERPINE1, HNRNPR, IL6R, UQCRC2, CHRM3, MYCBP2, MVB12A, LEPR, PCGF3, CRTC1, PDSS2, RAPGEF6, GORASP2, NNT, EIF1, PRC1, TSC1, HTR2B, SESN3, ARL16, SMG6, PTEN, GMDS, WDR62, RAB5A, TNRC6A, NT5C2, SETD2, POLE, TRPV2, DCD, ASH1L, FAM177A1, C19orf44, UHRF1, NUMA1, MED27, TMEM230, ARHGAP9, PACS1, DEAF1, KCNT2, SIN3A, CPAP, EHMT1, SEMA3A, ATF7, NXPH1, PPP1CB, B4GALT5, SYK, PAWR
Column: mmc2.xlsx-Non-Sel_Vitro-Closest_gene
Caption: Table S2. Unique Lentiviral Insertion Sites, Mapped on hg19/GRCh37

Genes (70): NUFIP2, EHMT1, TMED5, PACS1, MYCBP2, ZSCAN10, UQCRC2, RBM25, AURKC, SEMA3A, PAWR, FERRY3, CRTC1, TNRC6A, BRAF, IL6R, C19orf44, ADRM1, CPAP, RAPGEF1, RAB5A, TMEM80, LEPROT, SIN3A, CHRM3, TSC1, HNRNPR, ZNF747, SEPTIN7, GORASP2, MAST4, ATF7, EIF4H, PDSS2, HTR2B, SYK, RAPGEF6, TMEM238L, ARL16, POU5F1B, NCEH1, NT5C2, SPDYA, GNB1, FAT1, GRID2, TBXAS1, TRPV2, PPP4R3C, B4GALT5, PAXIP1, SRF, TTC9C, DCD, NXPH1, TMEM230, BCKDHB, FAM177A1, MVB12A, PTEN, UBR1, WDR62, CANX, ARHGAP9, MALSU1, POLE, SERPINE1, TMEM161B, EIF1, GMDS
Column: mmc2.xlsx-Non-Sel_Vitro-Closest_TSS
Caption: Table S2. Unique Lentiviral Insertion Sites, Mapped on hg19/GRCh37

Genes (119): ZNF446, RAB11FIP3, CDK2, RPA1, SPNS3, SEL1L3, KHSRP, FNDC3A, ZNF598, TSKS, CAPN1, FNBP1, PIP5K1C, MPP1, FAHD1, RSRC2, ZC3H18, USP37, GNL2, LRRFIP2, RBL1, PACSIN2, ZZEF1, CPT1A, TMEM135, TSGA10IP, NLGN4X, DENND1A, GAB3, APOBEC3G, ATF7, GCNT4, VPS13B, CD33, NPLOC4, SNX15, ZBED5, R3HDM4, RERE, RAD54L2, EPB41, CMC1, FRMD8, PPP1R12B, SPAAR, LMTK1, ASH1L, CCP110, METTL9, ADIPOR2, AAK1, ILKAP, MRPL45, HSF1, IFT122, STRADA, GNG7, ILRUN, FOXL1, LSM3, RIMKLB, GNA12, XYLT1, TRPM4, RAB1A, MGA, VPS53, ARRDC5, OR52N4, PIK3C2B, NUP214, TMX2, SMURF2, DENND4C, MRPS9, RBMS2, FANCA, CHKA, ZMYM6, GAN, SARNP, GTF3C2, PRKCB, PLD2, DOT1L, RAB3D, ANKFY1, CNOT6, RBM6, CACUL1, TMEM47, LARS2, ING3, CHMP1A, VAV1, INCENP, FGFR3, FCGRT, FMNL1, MEF2A, TTC27, AKAP11, ZNF383, TNRC6A, CBFB, AP1M1, CDH7, NUP93, DIP2B, BMP10, UBE2V1, USP3, UBR2, ACAP2, NOTCH2, MADD, SAFB, RNF157, CBX5
Column: mmc2.xlsx-Non-Sel_Vivo-Closest_gene
Caption: Table S2. Unique Lentiviral Insertion Sites, Mapped on hg19/GRCh37

Genes (111): VAV1, CHKA, RAB3D, SEL1L3, PIK3C2B, GCNT4, ARFGAP3, ZNF383, DIP2B, GDF11, LSM3, GTF2F1, FOXL1, RNF157, NOTCH2, XYLT1, DOT1L, RPS6, ADGRE1, BMP10, ZC3H18, CCP110, SPNS3, AKAP11, INCENP, EPB41, FGFR3, FRMD8, ATF7, SYNGR3, PHAF1, SMURF2, PLD2, ARRDC5, CACUL1, RCN3, FNDC3A, TSKS, TSGA10IP, MBD4, MEF2A, SAC3D1, NUP214, GNA12, ILRUN, HSD11B1L, MPP1, ADIPOR2, SPAAR, CDH7, PRKCB, XXYLT1, APOBEC3G, GNL2, ANKFY1, ING3, RAB1A, CAPN1, RBMS2, LARS2, MYBPC3, AP1M1, ZSCAN16, VPS53, CBX5, ZZEF1, UBR2, ZMYM6, NUP93, GAN, TEX264, FBXL22, FNBP1, METTL9, CMC1, CNOT6, ZBED5, GAB3, ILKAP, MRPL45, FANCA, CDK2, TMX2, NPLOC4, RBL1, STRADA, TMEM135, RSRC2, ABHD16B, ZNF446, RPA1, USP37, TMEM47, RBM6, FAHD1, TBC1D3C, RAB11FIP3, SPATA33, MAPK8IP3, RIMKLB, OR52N4, CD33, HSF1, PPP1R12B, CPT1A, LRRFIP2, GNG7, CACTIN, TNRC6A, TRPM4, FCGRT
Column: mmc2.xlsx-Non-Sel_Vivo-Closest_TSS
Caption: Table S2. Unique Lentiviral Insertion Sites, Mapped on hg19/GRCh37

Genes (193): ARMH3, TUT1, KIF4A, SIN3A, SLC3A2, BABAM2, IMMP2L, NPLOC4, TMEM187, GRK6, NDUFB10, DAD1, LRCH1, DLST, PHLDB2, DPF2, ABHD16B, MAPK8IP3, PPP3CB, CHST12, NFATC3, TEX2, NAE1, ARHGEF6, SNRPD3, P4HB, PTP4A1, ZNRF1, PRKRIP1, SYVN1, PRIM1, TSC1, HAUS1, ARFGEF2, AS3MT, WASHC5, MSANTD3-TMEFF1, PHF14, ACOX1, MYO9A, YES1, LUC7L, NUDCD3, FHL1, ZKSCAN1, SEC16A, CDC25A, PKN1, CNTLN, KDM2A, ZNF217, OR4E2, CNOT4, GAB3, PTK2, IKZF2, ORAI1, TIA1, LONP1, CSNK1A1, FNBP1, SAFB, ERC1, AHCTF1, TBCD, NR2C1, LMF1, AHCYL2, RAB11FIP3, MAST1, HIP1, SLC39A4, IKZF4, CYRIB, GIGYF2, TNFSF11, GATAD2B, ZC3H13, CEP57L1, ARHGAP6, VPS51, ACTR5, ATXN10, PAFAH2, PPFIBP1, UBR5, PRR12, SH2D3C, MROH1, MIGA1, NGLY1, EXOSC10, TAF2, PEAR1, ANKRD17, DEPDC4, CYLD, LCORL, CD163L1, PCNX1, FMN1, HACD1, TALDO1, DAGLA, NELFB, CANX, IQGAP3, RYR3, CPSF1, CMC2, DHX36, ZNF384, ZNF251, ASH1L, C1QTNF3, ERN1, CD4, THOP1, GBF1, MSN, FBXL6, KIAA0319L, ZNRF2, THAP4, RRM1, GOSR1, HSF1, C1S, NCOA2, CDK11B, STIP1, HMOX2, TLN1, SLC16A14, TTLL10, NSD1, UBR4, LIN9, ZCWPW1, ZNF710, PLCG2, IL4I1, ASPSCR1, FBXL20, LETM1, UPF1, DNMT1, L3MBTL3, KIF18B, CARMIL1, PITRM1, ADAM32, DCAF11, WDTC1, RAD54L2, CHMP2A, TSPAN33, UBE2I, ACAP2, PRR32, YWHAQ, CHKA, FCHSD2, CAPN1, CLK4, ZFPM1, ASPH, MFSD11, SYMPK, FURIN, ZNF101, CTF1, PPP6R1, ZCCHC4, INSR, ASXL2, ADK, GPATCH8, MLLT3, GATAD2A, HERC1, TMEM259, PIKFYVE, SORL1, SMAP2, URI1, HIPK2, PRKN, PUF60, KDM4C, HAT1, SEMA3C, VPS13D
Column: mmc2.xlsx-Sel_Vitro-Closest_gene
Caption: Table S2. Unique Lentiviral Insertion Sites, Mapped on hg19/GRCh37

Genes (172): WASHC5, PUF60, SIN3A, GPATCH8, PTP4A1, LIN9, URI1, HERC1, TIA1, XXYLT1, TEX2, DAD1, SH2D3C, CTF1, NUDCD3, VPS13D, CD163L1, UBR4, ALDH3B2, ASPH, SLC16A14, ORAI1, HAUS1, HAT1, GBF1, PITRM1, MFSD11, AGO2, KIF18B, TUT1, SNORC, THOP1, TNFSF11, RAB11FIP3, EIF3G, GOSR1, NEXN, AS3MT, PHLDB2, CHST12, ZC3H13, PTK2, ZNF557, CYRIB, TOR4A, LONP1, SEMA3C, ERN1, SLC3A2, HMOX2, C1QTNF3, STAC2, SYMPK, TALDO1, THAP4, ZNF251, UPF1, SLC35E2B, CLK4, ARHGEF6, ASPSCR1, RAD54L2, PRIM1, INPP5E, MEPCE, PTGER1, HSF1, CAPN1, ZSCAN21, DHX36, SAFB, TBCD, NPLOC4, DPF2, ZNF101, P4HB, MAPK8IP3, ZNRF1, DLST, PHF14, SMO, COX18, IQGAP3, SENP8, TMEFF1, MSS51, ARMH3, ZCCHC4, KIF4A, OR4E2, ERC1, AMELX, FMN1, DTNB, TTLL10, PEAR1, TSC1, MSN, SYVN1, RYR3, LUC7L, CTAG2, CSNK1A1, GGT1, EXOSC10, DAGLA, CLEC2L, CD4, ADAM17, PTH2R, AHCTF1, LRCH1, GATAD2B, TAF2, SMAP2, FURIN, RAB24, DCAF11, TERB1, SORL1, ZNF384, TMEM187, NFATC3, CREB3, AGPAT4, TMEM222, PAFAH2, KIAA0319L, STIP1, PRR32, LCORL, ZNF217, HACD1, SCGN, CHKA, NGLY1, C1S, FBF1, NR2C1, CEP57L1, SH3GL2, LETM1, PRR12, REP15, PCNX1, IKZF4, TMEM259, YES1, RRM1, CDC25A, IKZF2, NCOA2, ABHD16B, CANX, KDM2A, ACTR5, KDM4C, TM7SF2, UBE2I, CATSPERQ, AHCYL2, DEPDC4, CNOT4, L3MBTL3, CPSF1, PLCG2, ATF5, CENPN, CHMP2A, FHL1, GRK6, IMMP2L
Column: mmc2.xlsx-Sel_Vitro-Closest_TSS
Caption: Table S2. Unique Lentiviral Insertion Sites, Mapped on hg19/GRCh37

Genes (166): ISY1, FBXL20, ST8SIA2, RNF144A, CPT1A, GSAP, PITPNM2, FNIP2, NUP188, SLC25A40, ZFPM2, BANP, MYH10, PDLIM1, PHC2, FNBP1, FLT3LG, GAMT, CCZ1B, AKAP8, ZC3H4, METAP1D, MAP7, FAM193A, HORMAD2, TAB1, FRMD8, EIF2B3, LPCAT3, FOXP2, MECOM, UTRN, CNN2, RAD51B, ANK2, HNRNPM, MAN1B1, ZMYND8, UNK, C1GALT1, CCZ1, SLF2, FAM168A, C8orf33, ANKHD1-EIF4EBP3, SORL1, RNF141, CCT3, AVEN, SLC7A7, TRAF7, PDE4DIP, SCARB2, SLC3A2, ZFP3, ZZEF1, UBA7, RNF19B, DOCK11, MLLT3, TTC38, CEP85, CSNK1G2, UNKL, SIK3, ANKRD11, UBE2H, SIRT3, RGS18, ZNF791, PACS1, COL6A3, SPPL3, TIGAR, LRP5, NSMCE1, TBC1D4, VPS45, DPYD, QRICH1, ZNF614, ASPSCR1, ZNF521, IL32, FMNL1, MAP4, ZNF652, FHIT, CARD8, SLC22A11, SPDYC, CARD11, FBXO42, SPAG9, MACF1, PLEKHA5, SMARCA1, PIM1, ZNF709, INPP5A, CD22, AGPAT2, ABCA6, USP38, SNTB1, STXBP1, ARHGAP35, TASOR, TSC22D1, PPP6R2, CD4, GPRIN3, ZNF846, R3HDM1, NRXN1, SLC35F2, STXBP4, GAB3, RAB10, STRADA, SEC24B, CIAO3, BICRA, TUT1, STX8, WASF2, ZFTRAF1, ZNF624, SLFN12, DNMT1, NUDT3, KDM4C, PPP2R1A, CANX, MBNL1, TRERF1, PTK7, CDH18, CCP110, SMARCC1, ANKS1A, SOS2, PBRM1, MTOR, RPAP2, DDHD1, LRP1B, STXBP5, CDV3, ARID3A, NUDT8, KLC1, FAT4, AP3D1, PPP1CC, PTPN6, POLK, PRR12, KRT72, MAML1, MEF2A, ZNF638, STIP1, ZNF776, KDM2A, MPP1
Column: mmc2.xlsx-Sel_Vivo-Closest_gene
Caption: Table S2. Unique Lentiviral Insertion Sites, Mapped on hg19/GRCh37

Genes (147): ABCA6, FAM193A, STIP1, SCARB2, EEF1G, FMNL1, RGS18, BLID, VCPKMT, MAP7, SPAG9, RNF19B, BANP, ZC3H4, QRICH1, COL6A3, ZNF709, MLLT3, PLEKHA5, LPCAT3, PBRM1, SLC22A11, PLEKHO1, IL32, CCZ1, SMARCC1, SMIM29, PDE4DIP, CCZ1B, FNIP2, MCUB, ZNF521, AGPAT2, ZNF586, CHRM5, SLC35F2, PPP6R2, TSACC, FAM168A, CDH18, STXBP1, CD4, LRP5, TASOR, RAB10, KLC1, UNKL, PTK7, RRAS, EIF4EBP3, ASPSCR1, FBXL20, AADACL2, P2RY1, ATP2A3, USP38, ZFTRAF1, WDR18, RPL13A, DNMT1, RELT, SLC7A7, SLC3A2, UBE2H, ABCA7, SORL1, SMARCA1, DOLK, ARHGAP35, ZNF846, NRXN1, SPPL3, UBA7, CARD11, CPLANE2, SLFN12, PACS1, DLX1, FNBP1, CARD8, NDUFS7, GAMT, GPRIN3, TAB1, ZNF791, DOCK11, MACF1, CEP85, KRT72, MYH10, UNK, ZNF638, PPP1CC, VPS35L, STXBP4, GAB3, AP3D1, UTRN, ANKDD1B, IMPDH2, DDHD1, RAD51B, MPP1, C8orf33, TCP11, ZFPM2, ZNF624, CPT1A, KDM4C, FOXP2, DBF4, GPR3, ISY1, TRERF1, CASKIN1, ZFP3, TBC1D4, TTC38, MEF2A, HNRNPM, PIM1, PTPN6, CAPN1, MAML1, NKX6-2, MECOM, ZNF615, PRAM1, PTCH2, BICRA, LIPE, GLMN, KDM2A, MAN1B1, RNF141, CIAO3, CD22, CANX, PDLIM1, CDV3, FAT4, AKAP8, ST8SIA2, APOA1, NUDT8, SLF2, TIGAR
Column: mmc2.xlsx-Sel_Vivo-Closest_TSS
Caption: Table S2. Unique Lentiviral Insertion Sites, Mapped on hg19/GRCh37

Genes (1858): MAGEB18, GP2, PATJ, MAP3K20, MRPS11, SPPL2A, CTU1, FBXL17, ETS1, TRIB1, SLC22A23, TSHZ2, ADHFE1, VRK2, CNTN6, NOS2, STEAP4, FUT8, MRPL32, RNF150, ADRB2, PTK7, ANAPC5, ADAM12, XRN2, TLDC2, NTRK2, ABCG2, USF3, S100Z, C11orf87, CRACR2A, ZBTB38, PARPBP, RAB3IP, PLOD2, IFNB1, RPL32, TGFBR3, LCE3A, UBP1, TNFSF15, CFAP45, CRYL1, PRDM1, MID1, ASPH, BACH1, DPY19L2, SYNDIG1, PLCB1, TRMT11, MYOM2, SMCHD1, ARSG, RHOU, TXNRD2, CYP27C1, PIK3CB, CRP, MMP12, KLHL32, EMCN, KCNB1, LCORL, KCNK2, ARMC9, ANKRD30A, EPB41L4B, WNT3A, CBX1, HNRNPD, BCR, METTL22, WNT9A, ZFP64, RPIA, MAML1, OR8I2, ANKS1B, HACE1, LGALS12, MAP3K1, CNR1, GRIN2A, FOXN3, ERG, ZEB2, SLCO4C1, TGFB2, CD47, GRHPR, GAS2, TFEC, DTNB, XYLT1, APOH, MCC, TBC1D5, RBMXL2, MTHFD1L, PRR32, SCARB1, CIB1, SEC31A, SPPL3, RNF115, SFMBT2, ACACA, ADGRL4, EZHIP, TXNDC2, NETO1, TOP6BL, TAOK3, ZUP1, CSF3R, AGPS, ZMYND8, ADAMTS19, TUBA4B, ZNF501, LSM6, DSCAM, DCTN5, FOXP1, DCDC1, CALN1, GPC5, ZNF148, REXO4, FPGT-TNNI3K, ZC4H2, ROBO2, PSAP, CA8, DSC3, RAB6A, RABGAP1L, PKP4, ZNF221, CDH2, MTMR1, USP40, RTL4, PTPRM, SLCO2A1, EPHA3, ELK3, RFTN1, STAP2, DPP10, SLC24A2, VGLL1, DDHD1, ALKAL2, RBMS3, ESPNL, SIL1, FAM53B, NCOA1, TFPI, PIP4K2A, GPATCH2, OR2B6, FUT9, MAP4K4, BANK1, ELL2, OSBPL7, TXNDC8, FAM170A, VSIG1, PSD3, SPIN4, SNX10, SIX4, ETV6, CST7, MEI4, SRRM3, KCNH5, DLGAP2, CHST1, TFAM, SLC24A5, WWP2, SIPA1L3, DNAJA2, STXBP4, RTCA, PRKCA, PLXNC1, CACNA1I, MINAR1, ZC3H14, NAALAD2, RPS6KA1, C11orf65, IRAK1BP1, EXD1, RAB7A, MAGEB16, DTNBP1, ADAM29, PADI6, RAD51B, KIF4B, AKR1E2, ABCA5, TMC1, ATXN2, ERGIC1, RYR2, MED13L, ERBIN, TMEM87B, DDX3X, RAB40AL, COP1, IL15, AKT3, ADGRB1, CEP162, OTC, CIT, SLC1A3, NKAIN3, FBXO15, DGKB, SPOCK3, SPATA18, FMN1, SPEN, S100A11, INTU, AHR, ATRN, AGBL3, KLHL22, LPAR4, TEK, RASGEF1B, SHROOM4, FAM241A, AGTPBP1, E2F8, ALDH4A1, CHST15, SEMA5A, IL7, TFCP2, GPATCH2L, SPRED1, AUTS2, TMEM161B, PRKG2, SLC1A6, ZMYM2, ADNP2, NCAM1, CHST9, PRICKLE2, PHACTR1, DGKI, SCFD1, CISD2, UBXN2B, EBF1, PIK3C2G, THSD7A, LYPD6B, ATP7A, NRG1, NOL4L, PIM2, HTRA1, SDS, SERINC5, C2CD3, RBAK-RBAKDN, GNAI1, PNPLA4, STXBP6, SLC23A2, HOMER3, SLC22A14, RPH3A, KCNQ5, MTO1, FBXO33, PRKG1, TFDP1, CDCA2, PBX1, NFKBIE, GATA6, GNAI3, AHRR, HIF1A, BRINP1, TTC17, GYPC, FSTL4, SP140L, LAMA2, PFKFB1, FEZ1, TESPA1, C9orf72, GJB6, MAN1A1, RIMS2, NUAK1, GPX8, BET1, FERMT1, SMIM19, WDR17, RXRA, DNAH8, TPO, CHRDL1, ENPP2, HSD17B2, MAST4, MAS1, STRBP, ITPR3, IL1RAPL1, IER5, SALL1, NDUFS4, RUNX1T1, ZNF793, COL24A1, CTAGE1, PTK2, URB1, COL4A5, ATP1A1, MN1, CRYAA, GRIA4, ANGPT1, FER1L5, DAPK1, SMIM21, FEV, PLEKHA7, TCERG1L, CPA3, TM4SF20, MSANTD2, SYNE2, C18orf63, MC2R, ANO5, ICOS, ZNF37A, MSRA, MARCHF1, CACNA2D3, RBFOX3, KIRREL3, EIF5, LYG2, HPSE2, LRRFIP1, PCDH7, GTF3C1, BLM, RNF146, H2BC18, CCT6B, ST6GAL2, CNTN5, EEF1A1, TINCR, FLRT2, COMMD3-BMI1, SPRY2, KHDRBS2, DAB1, OR2M3, MAPK13, TAS2R42, MECOM, S1PR3, TSR2, ARG1, IPCEF1, GALNTL5, NMUR1, GPRC6A, OR13G1, TMEM182, RAMP3, CUL4A, LHFPL5, RIMS3, HMGA2, EIF2B5, MYO1E, PHF14, TEC, ZKSCAN2, MTUS2, SLC25A37, GADD45G, CLNK, GMEB1, ITSN2, MED13, COL4A4, AIF1L, RAD51, PEX5L, SERPINA5, KBTBD12, LPL, NCK2, ACKR1, HECW2, TDRP, TENT5A, XXYLT1, HTR1D, TSGA10, LHX2, TTYH2, WDR37, PTPRCAP, DDX3Y, TEX11, LEFTY2, LUC7L3, EBF3, MALL, FSTL5, ACTRT1, BARHL2, WDR75, CUL3, THSD7B, SLC39A10, VPREB1, CUX2, KLRG2, EYS, HDAC4, CTH, TANK, AP4S1, ANO6, BTAF1, GMFB, RBBP8, JDP2, ARHGAP6, RAB18, PRR12, LRIG3, ACOT7, KDM4C, PAX2, TYROBP, THEMIS, PPP2R2C, OMA1, LACC1, PTPRE, KNCN, PPP1R3E, STK32A, SHANK2, SLC6A1, TMEM100, CABS1, FAM78B, COX5A, EHBP1, IL12RB2, TTC29, NXT1, HEPHL1, C1GALT1, GRAMD1B, GASK1B, PLXDC2, CCDC85A, OR4A15, KCNU1, CDH12, FBXL13, ZNF43, CYRIA, SLC9A9, DNAH14, FZD8, CNBD1, NPAS3, TNNT2, LGR5, MAP4K3, PLA2G4D, IL13RA2, CCNA2, SUZ12, PAK5, MAP10, KLF12, HTR1E, TBC1D10B, RALYL, DYNC2I1, PTPN4, DPP6, GRIA2, NDUFC1, ADAMTS7, TNFAIP8, NASP, NRXN1, TNS4, CPNE7, FAT3, CASP12, MDGA2, MOAP1, DIP2C, IGFBP3, NOL4, SUGCT, TMEM215, THSD4, LEO1, TRIP4, DORIP1, TPK1, HIC1, PAPPA, CSN2, DENND4A, MSR1, PLEKHA5, BORCS5, ZSCAN20, BCL11A, ACO1, CD1C, CARNS1, FNBP1L, AASS, SLIT3, SOX5, TMPRSS13, TLR6, CPED1, ABCA12, ASIC2, MAD1L1, ERI1, ZBTB8A, RORA, PLPP3, FRMD4B, LRRC7, IQCF3, TMEM204, ANK1, POTEA, NWD1, MSX2, ADAMTS2, RCAN2, SMG1, ACVR1, NFATC2, APOOL, EPHA4, PCYT1B, PDLIM5, DISC1, CLCN5, RGS7, ALK, BEX3, SERPINA1, TSN, LRRC3B, STX8, MFNG, GALR1, PRRX1, MACROD2, POLA1, MTARC2, EDIL3, CENPH, TAF1B, NHSL2, EPM2A, ZNF585B, WWOX, MFSD11, EIF1AY, SAMD5, REPS2, VEGFC, ESR2, CPS1, AP3B1, GALNT18, CMC1, SMYD2, CRPPA, CPA6, COXFA4, POLD3, QDPR, GRHL3, CREG2, KMT5B, PTPRO, SLIT2, DNAI4, SV2C, MMP16, PLAAT5, ADAMTS12, CDH4, STK4, HDDC2, DOCK2, TCF4, TRIM49B, TMTC2, FRAS1, PHF11, CPXM2, ETV3L, PRDM6, MYH14, FGF17, FSHR, DGLUCY, ADARB2, PPM1H, SLC16A7, TMEM18, SMG7, RAMP1, AK3, CFTR, GRM3, PXDNL, TBC1D8B, SLC30A5, SLAMF8, TMEM221, ZSWIM6, ARHGEF17, KIAA0825, AVPR1A, DYRK4, NT5C1B, ADAMTSL3, TLN2, TRIO, RAI1, EIF4G3, S100A2, VAV3, ZFPM2, PUM2, GALNT10, HCN1, TBX3, SLC6A15, SLC4A5, NVL, CREBBP, PRMT6, RCSD1, UBE2E2, MIS18BP1, TCF12, EMILIN3, CNTNAP4, LPP, FOXL2NB, DHRS9, ZMYM5, ACADL, LRRC4C, URGCP-MRPS24, DGKG, ADCY8, PAPOLG, ADGRF1, UBE3A, FHIT, RSPO1, PAG1, GHR, LMX1A, CA1, ALG10, PTPRZ1, EGFLAM, C14orf180, TRAPPC9, ALX4, KLHL1, SDC1, KLHL13, SLC5A8, DNAJC18, RPS6KA3, ERO1A, RNF111, DHX57, GALNT14, LRRC49, DKK1, MLLT3, HHIPL2, SPATS1, ANK2, SLCO6A1, HCCS, POLR1F, GABRB3, ASGR1, KCNS2, GSG1L, KCNK9, TSFM, TUBGCP2, RPS20, LANCL2, TMEM51, TP53BP2, TNFRSF10B, CFAP144, TLK2, CCNB1IP1, SKA1, ESR1, SRGAP1, SGCD, LIPI, DDX56, ADCY1, ST6GALNAC3, DAD1, LYZL2, SAFB2, MYO3A, TRPC6, PREPL, CHAT, MRGPRE, SLC39A11, CDHR4, UGP2, PRDM10, RGS6, POLE, GRM1, TMEM255A, CTNNA2, CACNB2, ATP7B, NELL1, SCG2, EXOC6B, ADK, PPARGC1A, RANGAP1, ALDH1A2, DRICH1, QTMAN, CLDN18, TRMT9B, ADGRF5, STK32B, ELAC2, SDCCAG8, RBMS1, MEIKIN, UNC5D, L3MBTL4, TRIM66, PAN3, MAGI2, ST8SIA3, OR4E2, PREP, INO80D, OSMR, FSTL1, GLRA2, SHOX2, ADAMTS3, HNF4G, RRP12, BMPR1B, SIRPG, TAFA2, RAB14, PTGS1, IL33, CHIA, SHQ1, COBLL1, CLIP4, OLFM3, PPP1R3A, NISCH, GARNL3, TENM2, UBFD1, MINPP1, ABCD2, CEP83, CLVS1, CD82, TESK2, DLGAP1, AACS, CDH8, METRNL, TNR, GYS1, TTC39B, CDCA7L, ARL15, GRM7, ARAP2, NMNAT2, SLC25A18, COL6A2, YME1L1, IGF2BP3, TPST1, NTRK1, SNRK, TMEM17, BUB1, MAPK4, TBC1D22A, PIGT, ZNF653, NME8, GDAP2, SV2B, RCL1, ASXL3, LRGUK, FAM135A, EMC2, ARX, METAP1D, FAF1, WDR31, CRIM1, MYO15A, ZYG11B, KHDRBS3, PRMT8, PREX2, ASCC3, ARSJ, SNCA, EEFSEC, IKZF1, BMPR1A, SNF8, KIF21B, PRDM5, HIVEP2, CCDC191, OR6B1, ZNF860, HECTD1, ALG12, GTF2A2, KIF6, PDP1, ARL4A, RCC2, BCHE, PAPOLA, LOXL2, PLD1, DOP1A, ROPN1, WDR72, SMCO1, PLXNB1, CLUH, IL18, LTBP1, DOCK4, HTR7, NLGN1, TMC3, MEIS1, SCN5A, SLC16A10, REM2, GPBP1, CFAP44, SHISA6, IL17F, FSIP1, KCNH7, GBP6, REEP3, ZRANB3, PPP2R3A, FAM47C, RPS6KA6, CALCOCO2, CSF1, EPHX3, MYLK2, ITGA11, TRPC5, EIF3E, PPIL6, EXOC3L2, DPYD, MUSK, F13B, EPHA6, CD300LD, RAI14, FOXI1, GRIA1, DEFB112, GPR156, MYO3B, SRSF3, THNSL2, CAMK1D, SPECC1, ZBTB40, CNGA3, ZBTB5, RHBDF1, CD300LG, CEP192, SLC15A5, TRPM3, INPP4B, TLL1, GNA13, TMBIM4, USP25, MICAL2, SORBS2, TGIF2LX, ESRRG, THBS3, FAT1, SLC17A4, E2F7, RNF157, BICC1, MTMR7, TTC7B, USH2A, TEDC2, NYAP2, TTC33, TBL1Y, UGT2B10, ATP8A1, DEFB128, MC4R, SGCZ, LANCL1, TACC2, POU3F2, PPP3R1, RIPOR2, TRAM2, TMEM41B, PARP11, KMT2D, TSLP, CDH11, CNPY2, CNOT6L, MYH10, LUZP2, RB1, CEP85L, DHDH, B3GNT2, NIPBL, RTKN, GPC1, ZFHX3, ADGRE2, SULT1A1, COL14A1, PABPC4L, IQSEC2, FAM107B, BDH1, ZXDB, ST7, TM4SF1, DACH2, CLSTN2, DNAJC6, PITX2, KCNT2, LCN12, TUBGCP5, CDH13, PCDH9, SEMA3E, PRKD1, STAU2, CACNA1A, AK2, HIVEP3, CASK, CLIC5, CCDC182, ZNF287, CDH15, SMIM23, KY, BRAF, RBFOX1, PDE3B, SHOC1, LHFPL3, ELP6, LYPLAL1, ATP6V1E1, IFTAP, PALM2AKAP2, AGK, C16orf82, RIT2, VPS41, KLHL20, CTNND2, JAKMIP3, TSHZ3, SGIP1, P2RY1, UNC93A, OVCH2, SLC28A3, ZNF518B, IPO11, BCL2A1, CNTNAP5, USP28, PCDH17, HSBP1, FOSB, DNM3, HTR3D, CHRNB4, MFSD12, KDM4A, PTHLH, CXCL12, QRFPR, ID4, CNPY1, UBN2, CD24, GOT2, ZNF331, BMP3, TACR3, TK2, ACACB, TRABD2B, TMEM132B, ANO3, KCNC2, PTPN21, NALF2, TMEM174, GARIN2, BMP7, CCDC7, MC3R, HDX, CHCHD3, MAML3, CCKBR, LIG1, SMG6, MAP3K7, OPRM1, CUTA, PTPRQ, PIK3C2A, ARHGAP25, SLC18B1, ANXA1, CDIN1, FCRL4, ZC3H6, FLT1, HMGN4, ADRA2C, TRAFD1, CDH10, LMBRD1, LRCH2, MXRA5, SULF1, NEMP1, KCNB2, CNKSR3, RNF152, PACRG, IGF1, C12orf76, WDFY3, TNFRSF11B, ATOH1, PPFIBP1, SYNE1, AKAP6, KCNQ1, DIRAS2, STAU1, AFAP1, CNTLN, GPD2, RASGEF1C, KICS2, LSM8, TTLL5, UBAP2, OPRK1, TNIK, MTCL3, SNX16, DNAH6, ATP11C, MME, AGMO, HNF1B, CDK19, INTS7, CENPF, PARP4, EDA2R, PRKN, PARD3, VWC2L, YTHDC2, IGF1R, RND3, PVALB, ROBO1, TRIM68, GALNT17, PLXNA4, BBX, FAM133A, VCX, NALF1, CSMD2, HMGCLL1, TECRL, HEATR1, LEKR1, HSPH1, VPS13B, TREML4, GLI3, PWWP3B, MAFB, NDUFS7, VTCN1, SCYL2, ABCA6, TSPAN7, PELI1, RNF212, POM121L12, TECPR2, ANO1, NPHP1, FOXN2, CD59, IMMP2L, DUSP16, CAPS, FABP5, HECW1, ABCA4, HTR1A, BNC2, EPDR1, RAB12, RIMS1, BNIP3, SMTNL2, WRNIP1, DOCK10, TTK, VCX3A, SHLD1, HGFAC, EYA4, DNAH7, ZFAT, MBP, CFAP95, CPNE4, CADM1, RTF1, IGF2R, HEATR6, RAB38, DNAH3, NBEA, CCDC171, CEP128, ACER3, WNK3, COL4A6, TSHR, TJP2, KIDINS220, XPO1, FGD1, C22orf42, DLC1, NRXN3, INPP5B, KCNG1, ABHD12, MYOF, HARS1, EIF2B3, IL1RAPL2, ZBTB16, HSP90AA1, DIPK2A, ANKRA2, GMCL1, PKP2, LINGO2, B4GALT5, COBL, PITPNA, TEX55, KCNN3, SOX6, PDHA1, MANEA, TRIM62, NKX2-5, SLC26A5, VMP1, IKZF2, CRISP2, METTL15, SEL1L3, CCNY, CALM1, PARP12, SAMD12, RASEF, LMO2, KCNJ3, ZNF333, DIS3L2, SAMD4A, TYW3, EGFL7, CADM2, CGGBP1, GALNTL6, DCC, GALNT2, SLC4A7, CCDC169-SOHLH2, TBX15, SLC24A3, ITPR2, TBC1D23, PRR20C, SESN3, PLD5, OR51F1, ENOX2, AFF1, HMCN2, ABRACL, MOCS1, SMC4, CSMD1, CMIP, UGT2B15, CEP112, CELF4, PDGFC, PLEKHG1, DAG1, KLHL26, ENHO, SLC25A5, BDNF, HDAC8, HEMK2, CDH18, SUDS3, SLC26A8, PHLDA1, KCNH1, IMMP1L, IRX1, PLEKHG7, CACNA2D1, TCEA1, NLGN4X, HCRTR2, AJAP1, TPD52, GPRIN3, TCF20, ERCC4, MEPE, SOBP, SNTG1, MBNL1, NARS2, MACO1, EPS15, GNL3L, SP7, MIPOL1, SH3D19, VASH1, EIF3H, LPA, MGLL, GCLM, LRRC32, PRELID2, GRIK2, CAAP1, KCNV2, GLIS1, ZDHHC3, RP1, XKR6, SLC6A2, CXCL2, THBS1, FLVCR2, RAB9B, DYSF, IZUMO3, GBA3, SERPINB12, TMEM114, GEMIN6, DNAJC5B, RHCG, CSMD3, AGBL4, RPS29, NAF1, GBE1, ZNF697, CNNM2, PRKX, CAMSAP1, TSNARE1, ZNF823, ZNF717, CHSY3, TMCO5A, MTRR, HYDIN, OTOF, RCBTB1, VPS13C, PTPRR, TNS3, RTKN2, CA10, KCNJ2, TAS2R40, LHFPL6, ADSS2, OR4C6, SERPINA7, ANK3, BTBD9, MAP6, RHBDD2, CAPZA3, AOPEP, FAM227A, ABTB2, SUCLG2, FAM47A, PCDHB6, NEK1, GRM8, ICA1L, KCTD21, SPATA13, POFUT3, UAP1, GDAP1L1, NCAN, RBM26, TFAP2D, SLC6A7, LRRN4, SYT1, PRKCE, ARL4C, FAM47B, ARNT2, CNKSR2, CFAP61, SLC25A21, PITPNB, ARMCX4, SMAD7, FABP12, OPCML, PDE4D, UGT2B7, SEMA4F, CDH3, MRPL3, TLL2, ALG5, DOK5, ETNK1, NEDD1, LRRC69, TRPS1, FAM47E-STBD1, DHRS7, PCED1B, TMEM132D, C1orf116, ASF1B, FZD6, MSRB2, CDH9, TJP1, HLCS, PNPT1, EPHA10, TBC1D2, MRPS9, ITGA8, ST14, CYP4Z1, WIPF1, ZBED8, CDYL, PLXNA2, BAZ2B, SYNJ2, TMEM131L, TEAD1, GFOD1, ATP2B2, ZNF385B, GNAQ, EZR, ELAC1, VWA1, ELMO1, TAB3, SUSD4, CEACAM5, COL11A1, GXYLT1, PPID, STMN4, DMRTA1, C12orf75, NXPH1, AGBL1, TRIM29, IGSF11, PPFIA2, CNKSR1, CDC50B, TMEM131, CPXCR1, SLC22A25, MFN2, CDS1, LRRTM4, PELO, GREB1, STK32C, HFM1, HECA, MAGI1, NTS, KCNIP1, OR4D1, DCAF4L2, SMURF2, NRG3, ITGB6, ZHX1-C8orf76, TPR, TLE3, MRTFB, NRK, CD70, INHBB, RPF2, AGTR1, ZNF704, SYNDIG1L, SDK2, DCUN1D4, FBXW12, CYP19A1, NR3C1, ADAMTS17, SDE2, TMEM87A, TOX2, CRADD, ARID4B, PROS1, PCSK5, SUFU, PTGS2, SLC25A24, NCOA6, ALKBH8, LPGAT1, RARB, SKAP1, ST3GAL1, LUZP4, SOX17, CNTNAP2, EDNRA, WDR1, ATP11A, LECT2, ALG13, AFF3, SNTG2, ZNF831, DIP2B, KCNH8, MRPL42, KCNQ3, SPOPL, DET1, RBM24, HDAC9, SMYD3, MRPS27, VWA3B, ITSN1, LY86, SVOP, PDZD2, CCDC91, FGF12, PTP4A1, GGTA1, SAXO1, SLITRK3, TET2, COL5A2, ITGBL1, AFDN, CXorf51A, AKR7A2, B3GAT2, LRRIQ3, KLHL6, ARHGAP21, ARB2A, ZNF804B, ANGPTL5, SPAG16, JAK1, MEIS2, LIPT2, LRP2, GABARAPL1, QRSL1, HTR5A, HINT1, SORBS1, LRBA, MMP21, SRRM4, XBP1, BIN3, SIK3, BLTP3A, RERG, CTIF, CXADR, C10orf90, OSBPL11, KALRN, NUP35, GTF2A1, PRDX4, KIAA0586, RELL1, GABRG3, UBE3D, PHKB, FRMD3, PARK7, TDRD15, SKP2, IRF8, PC, SCAPER, DPY19L4, XRCC2, RNF217, SERPINA4, EGFL6, POU3F4, ATP2A2, PCBP1, KCNIP4, NCALD, TMEM150C, DRG1, PRSS23, CDHR3, MT1HL1, RPS4Y1, COL22A1, CLEC4M, RAPGEF2, HSPB3, PNKP, LHX1, PRMT1, SPATA7, CUL5, RAD23B, EXOC3L4, LY75-CD302, RWDD3, RHOH, OSBPL3, KLHL8, MS4A14, FNBP1, FAM13A, DNAJB13, ADAP1, CAND2, P3H2, PPP1R9A, NSD3, ZHX3, FBXW4, CDC5L, NKAIN2, ZWINT, TENM4, PCLO, F5, MOCOS, TMEM232, ARL5B, DLG2, TMEM178B, ARMCX6, NANOS1, UTRN, CPSF4L, OR4Q3, PPEF1, ZNF57, PCNX2, CWF19L2, PCSK6, PHF24, KSR2, G2E3, CCSER2, XPR1, RGS3, PPP4R3B, CLIP2, PLAC1, LRMDA, GALNT7, MRPL15, JCAD, ACP3, SUSD6, DMD, SKOR2, CHRM3, DEF8, SQOR, KHDC1, SYN3, FBXW2, TRPC4, SLC35B4, POU2AF2, FTO, PTPRD, EXOC4, HSDL2, TSPAN11, GMDS, GCNT4, ABTB3, ASTN2, HMX1, CHCHD6, ELP3, PDGFB, ADAM28, MYL1, VRK1, GRP, FOXK1, DENND1A, PLCB2, PARVG, ENPP7, CDH5, SPAG17, ELAVL4, PLEKHG3, PPP4R3C, SOD3, HTR2C, ADGRB3, FHAD1, DDX1, NAB1, OTOG, RAB28, PDE4B, TIMM10, DYNC1I1, TCP10L, GLS, MTHFD2L, PABPC1, ZPLD1, DPH6, RALGDS, VAV2, VGLL3, SEC23IP, HLA-DMB, RILPL1, NR5A1, VWC2, PGS1, SLC5A6, SERPINE2, UBE3B, MACROD1, CCSER1, BHLHE23, SLC36A4, PABIR3, PCDH15, DYNC2H1, EDDM3A, MDGA1, DNAJC3, EFCAB12, ZFP36L2, TNFRSF13B, FHL1, USP9X, SGPL1, PTPRG, PCDH1, TRPC7, XCL1, KRAS, EXTL2, SUPT3H, TMEM47, ABCA1, FRK, SLC35F1, SRD5A2, PDS5A, NDST4, CCDC170, OR51I2, NID1, ZNF365, DNAH11, GRIK1, NTM, STXBP5L, PTPN3, RCN1, ARHGAP15, SSBP3, LMBRD2, FBXL7, MBD2, TINAG, UGT2B28, WDR90, ATL2, TASP1, GKAP1, DZIP3, KATNB1, NRSN1, CPSF6, THBS2, ZNF836, TRIM71, CADPS, ATRNL1, RPLP1, ERBB4, RASAL2, ZNF329, UST, CARD18, CTNNA3, KLHL29, CREB5, ARID1B
Column: mmc2.xlsx-Random-Closest_gene
Caption: Table S2. Unique Lentiviral Insertion Sites, Mapped on hg19/GRCh37

Paper: PMC5835017 (part 1 of 2)
